Paper: PMC11281388
Source: Rummagene, which extracts columns of genes from supplementary tables. Genes are given as human symbols even where the study used another organism, and not in the table's order.

Column: viruses-16-01067.nxml-Table_3-Cytokine_1
Genes (5): IL10, IL2, IL4, IL5, IL6
